Paper: PMC9582528
Source: Rummagene, which extracts columns of genes from supplementary tables. Genes are given as human symbols even where the study used another organism, and not in the table's order.

Column: Table_1.DOCX-0-Gene; fnbeh-16-980350.nxml--Unnamed_0
Caption: anneal between 57° and 61°C. The oligonucleotide sequences of the primers are summarized in **Supplementary Table 1**  Click here for additional data file
Genes (6): BDNF, OXTR, NR3C2, CRHR1, AVPR1A, CRHR2
